Paper: PMC8477010 (part 5 of 7)
Gene lists read by software from the paper's tables and supplementary files (Rummagene). Names were converted to human gene symbols, whatever the organism studied; row order is not kept.

Column: Table_8.XLSX-Cell-type-specific-Unnamed_355
Genes (6): LSS, NHSL1, PLPP3, TASP1, TMEFF2, ZSWIM5

Column: Table_8.XLSX-Cell-type-specific-Unnamed_356
Genes (6): BCAT1, PTGER3, TM6SF1, TMEM117, TOR3A, ZYG11B

Column: Table_8.XLSX-Cell-type-specific-Unnamed_357
Genes (5): DECR1, DHFR, NXPH3, SYNGR2, TMEM125

Column: Table_8.XLSX-Cell-type-specific-Unnamed_358
Genes (5): CRISPLD2, GM2A, GRIA1, RAP2A, TMEM141

Column: Table_8.XLSX-Cell-type-specific-Unnamed_359
Genes (5): GHR, NT5E, SLC25A22, TMEM151A, ZSWIM8

Column: Table_8.XLSX-Cell-type-specific-Unnamed_360
Genes (5): ARHGAP6, CASR, LDAF1, METRNL, SEPHS1

Column: Table_8.XLSX-Cell-type-specific-Unnamed_361
Genes (5): ADCYAP1R1, ARHGAP23, ASNS, PAX2, TMEM81

Column: Table_8.XLSX-Cell-type-specific-Unnamed_362
Genes (5): FZD7, MAP3K9, PCGF1, SLC15A4, TMEM278

Column: Table_8.XLSX-Cell-type-specific-Unnamed_363
Genes (5): B3GALT2, ERBB3, RAPGEF3, SP7, TMPRSS5

Column: Table_8.XLSX-Cell-type-specific-Unnamed_364
Genes (5): CDR2L, FBXO41, FCGR2B, RLBP1, TNFAIP6

Column: Table_8.XLSX-Cell-type-specific-Unnamed_365
Genes (5): ELMOD1, FADS1, FNDC5, MINDY1, TNNI1

Column: Table_8.XLSX-Cell-type-specific-Unnamed_366
Genes (5): JUNB, PELI2, STK32C, TPD52, TYRO3

Column: Table_8.XLSX-Cell-type-specific-Unnamed_367
Genes (5): ARSK, NOTCH4, RPRML, TPRN, TRIP11

Column: Table_8.XLSX-Cell-type-specific-Unnamed_368
Genes (5): ATOSB, CDC42EP1, PRSS12, TRADD, WWTR1

Column: Table_8.XLSX-Cell-type-specific-Unnamed_369
Genes (5): CGGBP1, FBXO7, OSMR, SYT5, TF

Column: Table_8.XLSX-Cell-type-specific-Unnamed_370
Genes (5): FBXO30, PPP1R13L, REM2, SLC1A2, TRIM13

Column: Table_8.XLSX-Cell-type-specific-Unnamed_371
Genes (5): DHRS4, KLHDC8A, RAB31, TCF7L2, TRIM36

Column: Table_8.XLSX-Cell-type-specific-Unnamed_372
Genes (5): ATP2B2, DUSP4, GPT, TRIM59, VPS37A

Column: Table_8.XLSX-Cell-type-specific-Unnamed_373
Genes (5): ARHGAP5, HS3ST1, MYB, MYO1B, TSPAN2

Column: Table_8.XLSX-Cell-type-specific-Unnamed_374
Genes (5): CELA3A, ETV5, HRK, PCBP4, TUBB4A

Column: Table_8.XLSX-Cell-type-specific-Unnamed_375
Genes (5): BASP1, DNM2, FOXC1, MMD2, TULP4

Column: Table_8.XLSX-Cell-type-specific-Unnamed_376
Genes (5): FUT6, LHFPL5, SFTPC, TXNDC16, ZNRF3

Column: Table_8.XLSX-Cell-type-specific-Unnamed_377
Genes (5): ANGPT1, CFLAR, CPLX3, PPFIBP1, TXNDC17

Column: Table_8.XLSX-Cell-type-specific-Unnamed_378
Genes (5): FBN2, NMI, NPY2R, TUSC3, UGT8

Column: Table_8.XLSX-Cell-type-specific-Unnamed_379
Genes (5): CADM3, CC2D1B, DBP, OVOL3, USP6NL

Column: Table_8.XLSX-Cell-type-specific-Unnamed_380
Genes (5): MYH3, RORA, THBS3, TRH, VANGL2

Column: Table_8.XLSX-Cell-type-specific-Unnamed_381
Genes (5): SPTBN2, TIMP2, USP53, VMP1, ZMYND11

Column: Table_8.XLSX-Cell-type-specific-Unnamed_382
Genes (5): DNM1, DOCK9, SERPINE1, TULP3, WFIKKN2

Column: Table_8.XLSX-Cell-type-specific-Unnamed_383
Genes (5): CRX, GPR135, PDK3, PLCE1, WIPI1

Column: Table_8.XLSX-Cell-type-specific-Unnamed_384
Genes (5): GNA12, RGS7BP, TPCN1, VAPB, WLS

Column: Table_8.XLSX-Cell-type-specific-Unnamed_385
Genes (5): PAK1, RDH10, SVIL, TTC9B, WNK1

Column: Table_8.XLSX-Cell-type-specific-Unnamed_386
Genes (5): FGFRL1, NCAN, SMS, WNT3, ZEB2

Column: Table_8.XLSX-Cell-type-specific-Unnamed_387
Genes (5): AFAP1L1, FARS2, LY6E, TMBIM6, WRAP53

Column: Table_8.XLSX-Cell-type-specific-Unnamed_388
Genes (5): ARR3, GPR39, MYT1, VCL, YIF1A

Column: Table_8.XLSX-Cell-type-specific-Unnamed_389
Genes (5): FAM81A, PRKACA, PRRX1, RND2, YPEL2

Column: Table_8.XLSX-Cell-type-specific-Unnamed_390
Genes (5): COL11A2, ITPR1, TIMP4, TPM1, YWHAQ

Column: Table_8.XLSX-Cell-type-specific-Unnamed_391
Genes (5): EFNB1, GATM, SCG3, STXBP1, ZDHHC12

Column: Table_8.XLSX-Cell-type-specific-Unnamed_392
Genes (5): ABCA2, FGF14, IGLL1, SCD, ZDHHC20

Column: Table_8.XLSX-Cell-type-specific-Unnamed_393
Genes (5): CLPS, GNAL, GNG11, PDGFD, ZDHHC9

Column: Table_8.XLSX-Cell-type-specific-Unnamed_394
Genes (5): CREB3L2, LFNG, MLLT11, PDE4A, ZFP14

Column: Table_8.XLSX-Cell-type-specific-Unnamed_395
Genes (5): FKBP15, PHLDA2, SLC7A11, TIAM1, ZNF276

Column: Table_8.XLSX-Cell-type-specific-Unnamed_396
Genes (5): COCH, EIF4A3, PIGZ, STARD8, ZNF488

Column: Table_8.XLSX-Cell-type-specific-Unnamed_397
Genes (5): DBX2, ELK1, PRKAR2B, RGS3, ZNF740

Column: Table_8.XLSX-Cell-type-specific-Unnamed_398
Genes (5): CNN3, OGFRL1, SBF1, TSSC4, ZSCAN29

Column: Table_8.XLSX-Cell-type-specific_Velmeshev-Unnamed_1
Genes (17): ADGRV1, ATP1A2, CLDN11, HS6ST3, KCNIP4, MYO16, NAV3, NRG1, NRXN3, POU6F2, PRKCH, PROX1, SYT1, TAC1, TLE4, TMSB10, VCAN

Column: Table_8.XLSX-Cell-type-specific_Velmeshev-Unnamed_2
Genes (16): ANK1, ASIC2, EPN2, FGF14, FOXP2, GPC5, KCNIP4, MEF2A, PDZRN4, PKM, PREX2, RBFOX1, SLC44A1, SYNE2, SYP, VIP

Column: Table_8.XLSX-Cell-type-specific_Velmeshev-Unnamed_3
Genes (15): CRACD, CTNNA2, ITM2A, KIAA1217, LRRTM4, MYO16, PHLPP1, PTPRD, RALYL, RGS12, RTN4, SOX6, ST6GAL1, SYT1, XYLT1

Column: Table_8.XLSX-Cell-type-specific_Velmeshev-Unnamed_4
Genes (17): APBB1IP, CNTNAP3, COBLL1, EYA4, HSP90AA1, IL1RAPL2, IQCJ-SCHIP1, KIAA1217, LRP1B, MDGA2, PTPRZ1, RORA, SLC1A3, SYNPR, TAFA1, TF, YWHAH

Column: Table_8.XLSX-Cell-type-specific_Velmeshev-Unnamed_5
Genes (16): CHN1, CNTNAP2, CUX2, DTNA, HSP90AB1, LRP1B, MECOM, MEF2C, NXPH1, QKI, RALYL, RORB, SLC1A3, SOX6, SV2C, SYT1

Column: Table_8.XLSX-Cell-type-specific_Velmeshev-Unnamed_6
Genes (17): ABCB1, ARPP19, CARMIL1, FGF12, FYB1, GALNTL6, GRIP1, IQCJ-SCHIP1, LSAMP, MAN2A1, NXPH1, PHACTR1, RALYL, RXFP1, SEMA3E, SEMA5A, SYP

Column: Table_8.XLSX-Cell-type-specific_Velmeshev-Unnamed_7
Genes (14): BCL11B, CLSTN2, DOCK8, ERBB4, FLT1, FRMD4B, HS3ST4, MAP1B, NXPH1, RBFOX1, SLC4A4, SST, STMN2, TNR

Column: Table_8.XLSX-Cell-type-specific_Velmeshev-Unnamed_8
Genes (15): COL5A3, GAD1, GPM6A, KCNIP4, KCNQ5, NXPH1, PLCL1, PLD5, PLXDC2, R3HDM1, RAB3A, SLC7A5, SNAP25, SYNPR, TSHZ2

Column: Table_8.XLSX-Cell-type-specific_Velmeshev-Unnamed_9
Genes (17): ADARB2, BEX1, CBLN2, CSMD1, DLC1, DPP6, FGF13, FN1, GLIS3, GRIK2, ITPR2, KCNIP4, PITPNC1, PLP1, SLIT2, TMEM59L, ZNF804B

Column: Table_8.XLSX-Cell-type-specific_Velmeshev-Unnamed_10
Genes (15): ABTB3, CELF2, DOCK4, DPP10, EPAS1, FSTL4, GAD2, GAPDH, MAP7, NOVA1, NRG3, POU6F2, ROBO1, RTN3, SLC1A2

Column: Table_8.XLSX-Cell-type-specific_Velmeshev-Unnamed_11
Genes (15): ABCG2, AGBL4, ARHGAP24, CPNE4, DOCK10, FOXP2, GRIA4, GRIK1, MDGA2, NTM, PARD3B, RTN1, RTN4, TRPC3, ZNF385D

Column: Table_8.XLSX-Cell-type-specific_Velmeshev-Unnamed_12
Genes (16): CCSER1, CNTNAP2, CTNNA2, DGKB, ENPP2, GRIP1, HS3ST2, ITIH5, LRMDA, MACF1, NPAS3, NXPH2, PDZRN4, SNTG1, STMN1, THY1

Column: Table_8.XLSX-Cell-type-specific_Velmeshev-Unnamed_13
Genes (15): CALM3, CXCL14, DTNA, FRMD4A, GPCPD1, KCNC2, LRRC4C, MACF1, NELL1, RBMS3, ROBO2, SLC8A1, STXBP5L, TTLL7, TUBA1B

Column: Table_8.XLSX-Cell-type-specific_Velmeshev-Unnamed_14
Genes (17): COL25A1, EGFR, ENC1, ID1, KCNAB1, KCNQ5, LRRTM4, NECTIN3, NHSL1, OLFM3, P2RY12, PCDH15, SATB2, SLC4A4, ST18, THSD7A, YWHAH

Column: Table_8.XLSX-Cell-type-specific_Velmeshev-Unnamed_15
Genes (17): CALM1, CHN1, DPP10, EPHA6, GAD1, GLUL, GRID2, GRIP1, HS3ST4, IQCJ-SCHIP1, LINGO2, MSI2, PIP4K2A, PODXL, PTPRD, SPOCK3, ZNF804A

Column: Table_8.XLSX-Cell-type-specific_Velmeshev-Unnamed_16
Genes (16): ARHGAP29, ARPP19, BMPR1B, CA10, DLGAP1, DPP10, ELMO1, GRIN3A, HSP90AB1, KCNQ3, LDB2, RYR2, SLC6A1, SOX5, TESPA1, ZNF536

Column: Table_8.XLSX-Cell-type-specific_Velmeshev-Unnamed_17
Genes (16): CALB2, CLSTN2, CNTNAP2, CSMD1, KIT, LEF1, MMP16, OLFM1, R3HDM1, RORA, SLC24A2, SLCO1C1, SRGAP2B, SYT1, TUBA1B, XKR4

Column: Table_8.XLSX-Cell-type-specific_Velmeshev-Unnamed_18
Genes (16): AGAP1, ATP1B1, CADPS2, CNR1, DPP10, FREM1, IFITM3, LDB2, MAP1B, PPP2R2B, RIT2, ROBO2, SFMBT2, SFXN5, SORBS1, TRMT9B

Column: Table_8.XLSX-Cell-type-specific_Velmeshev-Unnamed_19
Genes (16): ARPP21, BRINP3, CA10, CBLN2, CLSTN1, DCLK2, DGKB, ERBB4, FMNL2, GPM6A, KCNC2, NKAIN2, RGS5, SLC24A3, SNAP25, SRGAP2

Column: Table_8.XLSX-Cell-type-specific_Velmeshev-Unnamed_20
Genes (17): BEX1, CDH9, CTNND2, FSTL5, INPP4B, LRP1B, MLIP, NPAS3, PTPRK, RBMS3, SIK3, SLC22A10, SORL1, STMN1, TAFA1, TMEM132C, TRPM3

Column: Table_8.XLSX-Cell-type-specific_Velmeshev-Unnamed_21
Genes (17): ADAM28, CDH12, COL5A3, ENC1, GJA1, GRIK2, KALRN, KCNAB1, NKAIN2, NLGN1, PTPRG, RTN3, RXFP1, SHISA6, TMEM144, TMEM59L, VWC2

Column: Table_8.XLSX-Cell-type-specific_Velmeshev-Unnamed_22
Genes (14): ALK, ARL4C, C3, CHST11, DLGAP1, EDIL3, KHDRBS3, MSI2, PRKG1, SARAF, SLC35F3, UTRN, VSNL1, ZNF536

Column: Table_8.XLSX-Cell-type-specific_Velmeshev-Unnamed_23
Genes (15): CADPS2, DSCAM, FMN2, GRIK1, GRIK3, HS6ST3, IGFBP7, MAML3, MOBP, NRG1, NRGN, NRXN3, PITPNC1, TUBB2A, WLS

Column: Table_8.XLSX-Cell-type-specific_Velmeshev-Unnamed_24
Genes (15): ASIC2, CLU, DIAPH2, EBF1, GAD1, HS3ST4, IL1RAPL1, LRRTM4, PCDH11Y, PTPRM, ROBO1, RTN1, SLIT3, TNIK, UCHL1

Column: Table_8.XLSX-Cell-type-specific_Velmeshev-Unnamed_25
Genes (17): ADGRV1, ATP1B1, CSMD1, DLC1, ELAVL2, ERBB4, FRMD5, IL1RAPL2, KHDRBS2, LDLRAD4, OLFM1, PHACTR1, PTCHD4, RALYL, RFX3, ROBO2, RYR3

Column: Table_8.XLSX-Cell-type-specific_Velmeshev-Unnamed_26
Genes (15): ALDOA, CACNB2, CYFIP1, DIRAS2, IFI27, KIAA1217, MGAT4C, NELL2, OPCML, PLCH1, PTGDS, PTPRD, SATB2, TMTC2, ZNF385D

Column: Table_8.XLSX-Cell-type-specific_Velmeshev-Unnamed_27
Genes (16): B2M, BEX3, CHRM3, CNTN5, CTNND2, GAD2, GRIN2A, IGF1, KIF26B, LUZP2, MAML2, NDST3, RUNX1, SFXN5, THY1, UNC5C

Column: Table_8.XLSX-Cell-type-specific_Velmeshev-Unnamed_28
Genes (16): A2M, ABTB3, AQP4, CDH11, CHRM3, CTNNA3, DLGAP2, FBXL7, GRIK3, KCND2, NRGN, PTPRM, SATB2, SRGAP2C, STMN2, TNIK

Column: Table_8.XLSX-Cell-type-specific_Velmeshev-Unnamed_29
Genes (13): CLDN5, CNTNAP3B, HPSE2, HSP90AA1, KCNIP4, KCTD16, LDB2, PCDH9, RUNX1T1, SGCZ, SYNDIG1, UCHL1, ZFPM2

Column: Table_8.XLSX-Cell-type-specific_Velmeshev-Unnamed_30
Genes (15): ADARB2, APOE, ARPP21, CALM3, DCC, EGFR, GPC5, HLA-E, NHS, PDE4B, SLC35F1, SLC9A9, SLIT3, TIAM1, TUBB2A

Column: Table_8.XLSX-Cell-type-specific_Velmeshev-Unnamed_31
Genes (13): ADGRL2, ATP10A, GAPDH, KHDRBS2, LUZP2, NRXN1, PCDH11X, PRELID2, RGS6, RNF220, STXBP6, TBXAS1, VSNL1

Column: Table_8.XLSX-Cell-type-specific_Velmeshev-Unnamed_32
Genes (16): AOAH, ATP1A1, BEX3, DNER, EPHA4, GRID2, ITGA1, LHFPL3, NCAN, NRG3, NTM, PDE3A, ROBO2, SHTN1, SV2B, TENM1

Column: Table_8.XLSX-Cell-type-specific_Velmeshev-Unnamed_33
Genes (15): AFDN, ATP8B4, CADM1, ESYT2, GFAP, KAZN, LINGO2, MAGI2, PDE1A, PKM, SCG2, SPOCK3, TENM2, YWHAG, ZNF385D

Column: Table_8.XLSX-Cell-type-specific_Velmeshev-Unnamed_34
Genes (15): AP1S2, BACH1, CLSTN1, GABRG3, NKAIN2, NRXN1, OLFM3, PRKG1, PTPRK, PTPRT, RASGEF1C, RGS7, SARAF, SLC35F1, SNRPN

Column: Table_8.XLSX-Cell-type-specific_Velmeshev-Unnamed_35
Genes (14): ADGRF5, ARPP21, DPYD, ENC1, INPP5D, KCNH1, LSAMP, NDRG2, RAB3B, SDK1, SV2B, SYT1, TSPAN7, ZNF536

Column: Table_8.XLSX-Cell-type-specific_Velmeshev-Unnamed_36
Genes (15): ALK, ATP2B1, CBLN2, CDH18, CSMD3, EFNA5, EPHA5, GRIN3A, LHFPL6, MBP, MMD2, NHS, NKAIN3, PRNP, TENM3

Column: Table_8.XLSX-Cell-type-specific_Velmeshev-Unnamed_37
Genes (14): AKAP13, C8orf34, CGNL1, CNP, DLGAP2, FGFR3, NREP, PCDH11X, PLCXD3, RXFP1, SELENOW, SERPINI1, SLIT3, ZNF98

Column: Table_8.XLSX-Cell-type-specific_Velmeshev-Unnamed_38
Genes (14): ABLIM1, CALM1, CCK, CNTNAP2, COXFA4L2, EPB41L2, FRAS1, LPAR6, MLIP, PAM, RBMS3, RYR3, SDK1, SH3GL3

Column: Table_8.XLSX-Cell-type-specific_Velmeshev-Unnamed_39
Genes (14): AHCYL2, ANK3, CDH12, EPB41L2, EPHA6, KCNT2, NEFL, NRXN1, PLD3, PTCHD4, PTPRM, THSD4, TRPC4, ZNF385B

Column: Table_8.XLSX-Cell-type-specific_Velmeshev-Unnamed_40
Genes (14): ANKRD44, BSG, CRACD, DOCK5, ERC2, FOXP1, GLIS3, KIRREL3, OXR1, PID1, PRNP, SLC6A1, TSPAN7, ZNF385B

Column: Table_8.XLSX-Cell-type-specific_Velmeshev-Unnamed_41
Genes (13): ABR, CACNA1B, DAB1, DLG1, GABRB1, GRIK1, LAMP5, PDE1A, SCG5, ST8SIA6, STXBP1, TAFA2, TENM1

Column: Table_8.XLSX-Cell-type-specific_Velmeshev-Unnamed_42
Genes (14): ARHGAP22, CNTN5, DCC, ENG, FRYL, GALNTL6, GRIA4, KIF13A, MAF, PRODH, SAMD5, SERINC1, SNCA, TOX2

Column: Table_8.XLSX-Cell-type-specific_Velmeshev-Unnamed_43
Genes (15): ATP1A1, CSF1R, FBXL7, FGF14, FLI1, GRIA4, MCTP1, NEBL, NRXN3, RALYL, SCG5, SNRPN, TMEM165, TOX, VWC2L

Column: Table_8.XLSX-Cell-type-specific_Velmeshev-Unnamed_44
Genes (16): ANO3, C8orf34, CSF2RA, CST3, EIF4A2, FAIM2, GRIP1, ID3, LHFPL3, MTUS2, PDZRN4, RBMS3, RYR2, SCD, SEZ6L, SLC7A11

Column: Table_8.XLSX-Cell-type-specific_Velmeshev-Unnamed_45
Genes (16): ADAMTS17, ADGRL4, ARHGEF4, CASK, CDH13, CDH18, L3MBTL4, PCDH15, PCSK1N, PRUNE2, RANBP3L, RYR3, ST6GALNAC3, TMSB10, UNC13C, ZMAT4

Column: Table_8.XLSX-Cell-type-specific_Velmeshev-Unnamed_46
Genes (16): ARHGAP24, ARHGAP26, CARMIL1, DCLK1, EIF4A2, ENO2, GPC6, NFIB, PDE8A, SLC24A3, SLC38A5, SLC9A9, UNC5D, VWC2, ZEB1, ZNF385D

Column: Table_8.XLSX-Cell-type-specific_Velmeshev-Unnamed_47
Genes (15): AQP4, BCAN, GABRB1, GALNTL6, GRM7, MYO1D, NRG1, PDZD2, PKP2, PTPRJ, RAB3A, SLC17A7, TAFA2, VWF, ZNF804A

Column: Table_8.XLSX-Cell-type-specific_Velmeshev-Unnamed_48
Genes (13): ADARB2, CKB, CREB5, KLHL5, NKAIN3, PDE4D, SELENOW, SLC2A1, SLCO2B1, TENM2, THSD7B, UBASH3B, ZBTB20

Column: Table_8.XLSX-Cell-type-specific_Velmeshev-Unnamed_49
Genes (13): CNTNAP4, DPP10, DST, FGF12, FSTL4, KLF12, MBNL1, PCLO, SERINC1, SLC7A1, SNRPN, UGT8, YWHAG

Column: Table_8.XLSX-Cell-type-specific_Velmeshev-Unnamed_50
Genes (14): ANKRD55, BNC2, CADPS, CHRM3, CRYAB, FGFR3, HECW1, HLA-C, NDFIP1, PLEKHA5, PSAP, SPARCL1, TIAM1, ZFPM2

Column: Table_8.XLSX-Cell-type-specific_Velmeshev-Unnamed_51
Genes (13): CACNB2, CD74, CREG2, ELAVL2, EPHA4, GPM6B, KCNIP1, PDGFRA, PPFIA2, PREPL, RFX4, SNTG1, TRHDE

Column: Table_8.XLSX-Cell-type-specific_Velmeshev-Unnamed_52
Genes (11): AHCYL2, ASTN2, CAMK2A, CAMK2G, CHRM3, FAIM2, MEGF11, PDGFD, SAMSN1, SPOCK3, TRHDE

Column: Table_8.XLSX-Cell-type-specific_Velmeshev-Unnamed_53
Genes (13): ATP6AP2, ATRNL1, CADM1, CLU, FMN1, HHIP, MGAT4C, NTNG1, RAB3C, RELN, TBC1D22A, TMSB4X, VIM

Column: Table_8.XLSX-Cell-type-specific_Velmeshev-Unnamed_54
Genes (14): ADGRL2, ATP1A3, COL11A1, DNER, FRMD4A, LY86, MACROD2, NDRG2, NOTCH3, NTRK2, PDE1C, RASGRF2, RGS4, ST6GALNAC5

Column: Table_8.XLSX-Cell-type-specific_Velmeshev-Unnamed_55
Genes (12): AP1S2, CAMK1D, CNTN5, CNTNAP4, DYNLL1, EMCN, NETO1, REV3L, RFX4, SLC8A1, SORCS1, SPOCK3

Column: Table_8.XLSX-Cell-type-specific_Velmeshev-Unnamed_56
Genes (12): DOCK10, ENO2, GNG11, HCN1, KCNB2, KCNH8, NEFM, NETO2, NFIA, OPHN1, PRELID2, RIMS2

Column: Table_8.XLSX-Cell-type-specific_Velmeshev-Unnamed_57
Genes (13): A2M, ADCY8, ADGRL3, ASPNAT, CALD1, DNM1, DYNLL1, FUT8, GABRG3, KAZN, NRG3, RASGRF2, SPHKAP

Column: Table_8.XLSX-Cell-type-specific_Velmeshev-Unnamed_58
Genes (12): ADGRL2, ANO4, CX3CR1, FSTL5, GABRB3, MT3, NEFL, PIP5K1B, SCD5, STXBP1, TRIM2, XAF1

Column: Table_8.XLSX-Cell-type-specific_Velmeshev-Unnamed_59
Genes (13): ANO4, APP, ATP1A2, CDH12, DOCK10, F3, PPARGC1A, PTPRT, RBPMS, SERPINI1, SMOC1, TMTC1, ZFHX3

Column: Table_8.XLSX-Cell-type-specific_Velmeshev-Unnamed_60
Genes (12): ADCY2, ERG, GABRG3, KCNC2, LINGO2, LRRC3B, MYT1L, PGM2L1, PSAP, PTPRK, SGCZ, SGK1

Column: Table_8.XLSX-Cell-type-specific_Velmeshev-Unnamed_61
Genes (14): BEX2, DLG2, ELOVL7, GRIA1, IDS, KCNH7, KIF26B, LINGO2, NAV1, NR3C2, NYAP2, PARD3B, PTPRC, PTPRZ1

Column: Table_8.XLSX-Cell-type-specific_Velmeshev-Unnamed_62
Genes (14): ASTN2, ATP2A2, BMPR1B, CLSTN2, CNTN4, COL9A1, CYRIB, GLI3, GRIK2, LAMA2, LRFN5, PGAM1, SLAIN1, TENM3

Column: Table_8.XLSX-Cell-type-specific_Velmeshev-Unnamed_63
Genes (13): BMP2K, CAMK2A, ETNPPL, FRMPD4, GABRG3, KAZN, KCNH7, KCNIP1, MT2A, NRIP3, PGM2L1, PLPPR1, PTPRB

Column: Table_8.XLSX-Cell-type-specific_Velmeshev-Unnamed_64
Genes (12): BCL11A, CNKSR2, CREG2, ETS1, GALNT13, GLUL, GRM7, LMO4, PLD5, TRPS1, ZEB2, ZNF385D

Column: Table_8.XLSX-Cell-type-specific_Velmeshev-Unnamed_65
Genes (13): ARL4C, COLEC12, CST3, DSCAM, ENC1, KCND2, NKAIN3, PCSK1N, PEX5L, SHROOM3, ST6GALNAC5, SYK, TMSB4X

Column: Table_8.XLSX-Cell-type-specific_Velmeshev-Unnamed_66
Genes (13): ANKRD30BL, ANO2, ATP1B2, ATP8A1, DOCK2, KCNC2, NTM, OSBPL3, PAM, RGS20, SCN2A, VWC2, YWHAB

Column: Table_8.XLSX-Cell-type-specific_Velmeshev-Unnamed_67
Genes (12): ABCC4, CACNA2D3, DGKD, HOMER1, MFSD2A, MTUS2, NSG2, PAMR1, SLCO3A1, STK32A, STON2, TUBA1A

Column: Table_8.XLSX-Cell-type-specific_Velmeshev-Unnamed_68
Genes (12): ASTN2, CLU, CPLX1, GDI1, HDAC9, IGF1, PAMR1, PXK, SLC8A1, SORCS3, TGFBR2, TTYH1

Column: Table_8.XLSX-Cell-type-specific_Velmeshev-Unnamed_69
Genes (11): CNDP1, CNTN4, CXCL14, DAB1, GLUD1, HLA-A, NPAS3, PALD1, PARD3, PLD3, UNC5D

Column: Table_8.XLSX-Cell-type-specific_Velmeshev-Unnamed_70
Genes (13): ASIC2, ATP6V0B, CADM3, DOK6, FMN2, GRIA3, IL1RAPL1, INPP4B, ITGA6, LRRN1, MAP4K4, MED13L, PRKCA

Column: Table_8.XLSX-Cell-type-specific_Velmeshev-Unnamed_71
Genes (13): CPED1, EPHB6, GRIA4, GRIK1, KCTD16, MT2A, NHSL1, PDZD2, PEBP1, PLEKHH1, SHROOM3, SLC17A7, UNC5D

Column: Table_8.XLSX-Cell-type-specific_Velmeshev-Unnamed_72
Genes (13): ATM, CCK, CHD5, CNTN5, DNAJC6, FRMD5, GALNT13, NFIA, PIP5K1B, PLPP3, SLC44A5, STOM, YWHAB

Column: Table_8.XLSX-Cell-type-specific_Velmeshev-Unnamed_73
Genes (11): CACHD1, ETV6, GRIN2A, HEG1, MED12L, MYRIP, NAPB, PTGDS, RAB3C, RPS6KA2, SCN3B

Column: Table_8.XLSX-Cell-type-specific_Velmeshev-Unnamed_74
Genes (11): CABLES1, CACNA1D, DACH1, FGF13, KAT2B, MKNK1, MTSS1, NDRG4, NELL2, SEZ6L2, TCF12

Column: Table_8.XLSX-Cell-type-specific_Velmeshev-Unnamed_75
Genes (13): ACSBG1, ARHGAP15, ATP8A2, BST2, CNTN2, CPE, DPYSL2, FAR2, GRM7, MTUS2, NDFIP1, SATB2, SCN1A

Column: Table_8.XLSX-Cell-type-specific_Velmeshev-Unnamed_76
Genes (13): ABHD2, ABLIM1, ATP6V1B2, DNER, GPC6, HIGD1B, LMO4, NECTIN3, SEMA6D, SLC4A7, TMEM132D, ZNF536, ZNF98

Column: Table_8.XLSX-Cell-type-specific_Velmeshev-Unnamed_77
Genes (11): ATP6AP2, CAPZB, CDH13, CDK18, CFL1, GRK3, LSAMP, NEBL, RGS6, SPARC, ZMAT4

Column: Table_8.XLSX-Cell-type-specific_Velmeshev-Unnamed_78
Genes (12): ATP2B2, CNTNAP5, DNM1, FMN1, GRM3, GRM5, NDST3, TMEFF2, TRPS1, UACA, UNC13C, USP53

Column: Table_8.XLSX-Cell-type-specific_Velmeshev-Unnamed_79
Genes (11): DAPK1, GPC6, GRIN2B, MGAT4A, NDRG4, PREX2, PRKG1, RPH3A, SLC5A11, TACC1, TPI1

Column: Table_8.XLSX-Cell-type-specific_Velmeshev-Unnamed_80
Genes (11): C10orf90, CACNA1C, CACNA2D1, CKB, FSTL5, HPSE2, PLXNA4, SH3RF3, SYT4, TPD52L1, ZNF462

Column: Table_8.XLSX-Cell-type-specific_Velmeshev-Unnamed_81
Genes (12): ABCA2, BLNK, CDH20, CDH8, EPHA6, FAM110B, GDI1, LRRC7, MGAT4C, PTPRT, SLC6A12, SYT4

Column: Table_8.XLSX-Cell-type-specific_Velmeshev-Unnamed_82
Genes (11): CSGALNACT1, CUX2, DPYSL2, GAB1, LRRK1, MCTP1, NAV2, NDST3, PPFIBP1, PRKCB, SORBS1

Column: Table_8.XLSX-Cell-type-specific_Velmeshev-Unnamed_83
Genes (12): ADCY2, EXT1, FBXL7, KLC1, MAG, MLIP, OLIG1, PGAM1, RBM47, RORB, SHISA9, TBC1D4

Column: Table_8.XLSX-Cell-type-specific_Velmeshev-Unnamed_84
Genes (11): CLDND1, DCN, FAT3, HIF3A, HIVEP3, KCTD8, MTCH1, NKAIN2, PCDH11Y, SV2A, USP24

Column: Table_8.XLSX-Cell-type-specific_Velmeshev-Unnamed_85
Genes (12): ACSS1, CALN1, CAP2, CCDC85B, FAM107B, FOXP2, NTNG1, RALYL, SLC39A10, SORBS2, SULF2, WWOX

Column: Table_8.XLSX-Cell-type-specific_Velmeshev-Unnamed_86
Genes (10): CDH9, DAB1, DISC1, EPHA6, ERBIN, LY6H, MT2A, PDGFRB, PLCL2, RGS4

Column: Table_8.XLSX-Cell-type-specific_Velmeshev-Unnamed_87
Genes (12): ABCA8, ATP8A2, CDK14, CNTNAP5, ELMO1, IDS, MAST4, MEIS2, NAPB, RORA, RPS6KA2, SRGN

Column: Table_8.XLSX-Cell-type-specific_Velmeshev-Unnamed_88
Genes (11): DNM3, EPS8, FOXN3, ITPR2, MGST1, PEBP1, PRKCB, SPARCL1, SPATA6, TUBB, ZMAT4

Column: Table_8.XLSX-Cell-type-specific_Velmeshev-Unnamed_89
Genes (9): APLP1, CDH12, EGFL7, GRIK2, MYO1F, PTN, SGCZ, SNCA, ZBTB20

Column: Table_8.XLSX-Cell-type-specific_Velmeshev-Unnamed_90
Genes (10): AGT, ATP6V1A, CERCAM, CNTN5, GABRB2, GAP43, KCNH1, KLF12, MTHFD1L, WWTR1

Column: Table_8.XLSX-Cell-type-specific_Velmeshev-Unnamed_91
Genes (8): ATP1A2, CFL1, HS6ST3, IGSF11, LIMCH1, MCF2L2, NRG1, NSF

Column: Table_8.XLSX-Cell-type-specific_Velmeshev-Unnamed_92
Genes (9): AKAP6, ATP1A3, BEX2, LRMDA, MAML3, PICALM, SOX5, ST6GALNAC3, TAFA2

Column: Table_8.XLSX-Cell-type-specific_Velmeshev-Unnamed_93
Genes (7): ADIRF, PPIA, PTGDS, PTPRD, PTPRG, RELN, SLC39A10

Column: Table_8.XLSX-Cell-type-specific_Velmeshev-Unnamed_94
Genes (9): ALDH1A1, C8orf34, GALNT17, LPAR1, OCIAD1, SCN3B, SORCS3, TAB2, TNS1

Column: Table_8.XLSX-Cell-type-specific_Velmeshev-Unnamed_95
Genes (9): ATP6V0E2, DAB1, DUSP1, GAP43, ITPR2, KCNMA1, KLHL32, LHFPL2, LUZP2

Column: Table_8.XLSX-Cell-type-specific_Velmeshev-Unnamed_96
Genes (8): EXOC6B, FTH1, LINGO2, MSRA, SLC25A18, SPTBN1, SYNGR1, ZNF710

Column: Table_8.XLSX-Cell-type-specific_Velmeshev-Unnamed_97
Genes (9): C1QB, LAMP2, LDHA, NLGN4X, PCSK2, PLCB4, SPARCL1, SPOCK1, TPI1

Column: Table_8.XLSX-Cell-type-specific_Velmeshev-Unnamed_98
Genes (9): APOD, ATP2B1, KIRREL3, NSF, NXN, RGS20, SCN1A, SH3KBP1, SLCO1A2

Column: Table_8.XLSX-Cell-type-specific_Velmeshev-Unnamed_99
Genes (9): ABI1, ANO3, BGN, CLASP2, PKN2, PRKAR1B, SNCB, SPON1, ZBTB20

Column: Table_8.XLSX-Cell-type-specific_Velmeshev-Unnamed_100
Genes (8): ACTB, DLGAP2, EPHA3, FLI1, PLEKHH2, RNF144B, SYNJ2, YWHAZ

Column: Table_8.XLSX-Cell-type-specific_Velmeshev-Unnamed_101
Genes (8): APOE, DDX5, FOXP1, NPTXR, NTN1, POLR2F, PREPL, TOX

Column: Table_8.XLSX-Cell-type-specific_Velmeshev-Unnamed_102
Genes (9): ATP6V1B2, CADM3, CLMN, GNA14, LAMA4, PTPRE, SH3D19, ST6GALNAC5, UNC5C

Column: Table_8.XLSX-Cell-type-specific_Velmeshev-Unnamed_103
Genes (8): APP, CCDC50, CSMD3, FGD4, HSPB1, TIAM1, UQCRH, VRK2

Column: Table_8.XLSX-Cell-type-specific_Velmeshev-Unnamed_104
Genes (9): APC, APLP2, CACNA1E, CPE, DSCAML1, PDZRN4, PECAM1, UBE2E2, ZFYVE16

Column: Table_8.XLSX-Cell-type-specific_Velmeshev-Unnamed_105
Genes (7): ATP13A4, KCTD16, MDH1, MTUS2, PLD1, RHBDD2, SKAP2

Column: Table_8.XLSX-Cell-type-specific_Velmeshev-Unnamed_106
Genes (9): ARAP2, CAMK2A, CPE, ERBB4, FCHSD2, RAB6B, REEP5, SLC38A11, SYT1

Column: Table_8.XLSX-Cell-type-specific_Velmeshev-Unnamed_107
Genes (9): GUCY1A2, INPP4B, NSG2, PCSK6, PON2, SAT1, SERINC3, SLCO2B1, UST

Column: Table_8.XLSX-Cell-type-specific_Velmeshev-Unnamed_108
Genes (9): BCAS1, DGKB, KLC1, NTRK2, PCMT1, PKP4, SDCCAG8, SHISA9, SLCO1A2

Column: Table_8.XLSX-Cell-type-specific_Velmeshev-Unnamed_109
Genes (9): ITM2B, MAN1A1, MYO1B, NRG1, PEAK1, SLC22A17, SSH2, TJP1, WIF1

Column: Table_8.XLSX-Cell-type-specific_Velmeshev-Unnamed_110
Genes (9): CELF4, CLSTN3, JAZF1, MMD2, PID1, PRKCB, PTPRM, SAMD12, TAOK3

Column: Table_8.XLSX-Cell-type-specific_Velmeshev-Unnamed_111
Genes (9): BASP1, CARNS1, CHSY3, GRAMD2B, MERTK, NETO1, PPIA, RIN2, ZEB1

Column: Table_8.XLSX-Cell-type-specific_Velmeshev-Unnamed_112
Genes (9): ARHGEF26, CHGA, GLDN, IGF1R, ITM2B, RYR1, SEMA6D, SGCD, TMEM132D

Column: Table_8.XLSX-Cell-type-specific_Velmeshev-Unnamed_113
Genes (8): ATP5MJ, DGKG, FRAS1, GABBR2, GRM5, PAG1, PPP1R14A, PRODH

Column: Table_8.XLSX-Cell-type-specific_Velmeshev-Unnamed_114
Genes (7): FBXW7, KIRREL3, LDB3, NLGN4Y, REEP5, SASH1, SPARCL1

Column: Table_8.XLSX-Cell-type-specific_Velmeshev-Unnamed_115
Genes (8): ATP6V0B, CACNA2D3, ETS2, GLUD1, GRM5, MAP3K5, PTK2, SEZ6L2

Column: Table_8.XLSX-Cell-type-specific_Velmeshev-Unnamed_116
Genes (8): CLIC4, GRM7, GSN, NPAS3, PCMT1, TCF7L2, USP15, VDAC1

Column: Table_8.XLSX-Cell-type-specific_Velmeshev-Unnamed_117
Genes (8): CLTC, DAAM2, OPHN1, PDE4B, PHYHIP, PTPRN2, RAPGEF1, TMSB10

Column: Table_8.XLSX-Cell-type-specific_Velmeshev-Unnamed_118
Genes (8): CEMIP2, EPHA4, GABRA1, IFNGR1, IL1RAP, MDH1, MOG, SGCD

Column: Table_8.XLSX-Cell-type-specific_Velmeshev-Unnamed_119
Genes (7): ERBB4, GNAS, KIF26B, LAPTM5, OPALIN, SERINC3, SHANK2

Column: Table_8.XLSX-Cell-type-specific_Velmeshev-Unnamed_120
Genes (7): AFF3, BEX4, FAM13C, GHITM, LRCH1, MT3, TNK2

Column: Table_8.XLSX-Cell-type-specific_Velmeshev-Unnamed_121
Genes (7): ACTB, COL4A5, GRIA3, JCAD, LYST, TMEM132C, UQCRH

Column: Table_8.XLSX-Cell-type-specific_Velmeshev-Unnamed_122
Genes (8): ACOT11, FHIT, FMNL3, NAMPT, PTPRR, SLC12A2, STMN3, SULT4A1

Column: Table_8.XLSX-Cell-type-specific_Velmeshev-Unnamed_123
Genes (8): GABRA2, GRB2, GRIN1, MCTP1, MYRF, RAB6B, TMEM123, TMEM163

Column: Table_8.XLSX-Cell-type-specific_Velmeshev-Unnamed_124
Genes (8): PDP1, RAPGEF5, SORCS1, SPARCL1, SVIL, TMEM178B, ZFAND3, ZNRF3

Column: Table_8.XLSX-Cell-type-specific_Velmeshev-Unnamed_125
Genes (8): APOLD1, DIP2B, HECW1, NCAN, PCNX2, RHBDD2, SYT11, TOX

Column: Table_8.XLSX-Cell-type-specific_Velmeshev-Unnamed_126
Genes (8): ACTN4, AP1B1, ASPA, BEX4, RBMS3, SHC3, SPTBN4, TUBA1A

Column: Table_8.XLSX-Cell-type-specific_Velmeshev-Unnamed_127
Genes (7): ARHGDIG, LY6H, PLEKHG1, RNASE1, SHISA9, SMAP2, ZNF804B

Column: Table_8.XLSX-Cell-type-specific_Velmeshev-Unnamed_128
Genes (8): AGTPBP1, APPL2, ATRNL1, CRIM1, DAB1, KIF1A, LRIG1, NPTXR

Column: Table_8.XLSX-Cell-type-specific_Velmeshev-Unnamed_129
Genes (8): ANLN, APBB2, FUT9, GRIN1, ITGB1, SLC22A17, SLC39A10, SSBP2

Column: Table_8.XLSX-Cell-type-specific_Velmeshev-Unnamed_130
Genes (7): CAMK2B, CHL1, LPGAT1, SNX29, SULT4A1, SYT11, VAV3

Column: Table_8.XLSX-Cell-type-specific_Velmeshev-Unnamed_131
Genes (7): CAMK2B, CHST11, MBNL2, NCKAP5, PTPRN, RIMS1, ST6GAL1

Column: Table_8.XLSX-Cell-type-specific_Velmeshev-Unnamed_132
Genes (7): ACTG1, LYN, MRTFB, MVB12B, PCDH7, SV2B, WWOX
